Gene lists read by software from the paper's tables and supplementary files (Rummagene). Names were converted to human gene symbols, whatever the organism studied; row order is not kept.

Genes (16): ALK, BRAF, EGFR, ERBB2, FGFR1, FGFR2, FGFR3, MET, NRG1, NTRK1, NTRK2, NTRK3, NUTM1, PIK3CA, RET, ROS1
Column: CAM4-15-e72441-s001.docx-0-Gene

Genes (14): ALK, BRAF, EGFR, ERBB2, FGFR1, FGFR2, FGFR3, KRAS, NTRK1, NTRK2, NTRK3, PIK3CA, RET, ROS1
Column: CAM4-15-e72441-s003.docx-0-Gene; CAM4-15-e72441-s002.xlsx-S4_B-Unnamed_4

Genes (10): ALK, BRAF, ERBB2, FGFR1, FGFR3, MET, NTRK1, NTRK3, PIK3CA, ROS1
Column: CAM4-15-e72441-s002.xlsx-S4_C-Unnamed_3

Paper: PMC13717302
